Paper: PMC7401650
Gene lists read by software from the paper's tables and supplementary files (Rummagene). Names were converted to human gene symbols, whatever the organism studied; row order is not kept.

Column: animals-10-01173.nxml--TF
Caption: TF and literature review, 16 transcription factors most associated with horse performance were selected (**Table 2**)  Main Transcription factors (TFs). Most representative TFs, associated with genes identified for each group, based on their biological processes and the literature reviewHOXA5HIF1AARNTTFAP2ASP1EGR1HAND1E2F1STAT3RELASOX9SOX17SRFFOXC1SOX2RXRA
Genes (16): ARNT, E2F1, EGR1, FOXC1, HAND1, HIF1A, HOXA5, RELA, RXRA, SOX17, SOX2, SOX9, SP1, SRF, STAT3, TFAP2A
